Paper: PMC13787043
Gene lists read by software from the paper's tables and supplementary files (Rummagene). Names were converted to human gene symbols, whatever the organism studied; row order is not kept.

Column: v1.xml-Table_1-Marker
Genes (17): CCR2 CCR4 CCR6 CCR7 CD14 CD19 CD27 CD28 CD38 CD4 CD8A CX3CR1 CXCR3 FAS FCGR3B NCAM1 SELL
